Paper: PMC3169757
Gene lists read by software from the paper's tables and supplementary files (Rummagene). Names were converted to human gene symbols, whatever the organism studied; row order is not kept.

Column: v1.xml-Table_I-Conditions
Genes (9): IL1B IL6 CCL5 CSF2 IL4 CCL2 CALCA IL10 IL5
